Paper: PMC7689824
Gene lists read by software from the paper's tables and supplementary files (Rummagene). Names were converted to human gene symbols, whatever the organism studied; row order is not kept.

Column: IJC-148-238-s004.xlsx-NanoString_design-Customer_Identifier; IJC-148-238-s004.xlsx-NanoString_raw_data-Probe_Name
Caption: 44 cases classified 39% (17/44) as TRU and 61% (27/44) as nonTRU (Supplementary Table **S3**)  Supplementary Table S3 NanoString assay and validation of CLAMS 2‐class predictor  Click here for additional data file
Genes (51): NR3C2 TGFBR3 UBE2C CHGA KRT40 BIRC5 ADH1B PRC1 KRT16 AURKB HSD17B6 CDC20 NDC80 OIP5 NCAM1 CYP4B1 KIF4A SCTR TPX2 ADRB2 PLA2G1B PBK CD1E CBX7 TP63 CLIC5 CENPF MCM2 EXO1 VEGFD TRIP13 CDKL2 MKI67 CLTC CD1C HLF DAPK2 PSMC4 LY86 SYP NAPSA CDKN3 MCM10 HPRT1 KRT5 CACNA2D2 MRPL19 SF3A1 KRT6A SFTA2 MELK

Column: IJC-148-238-s004.xlsx-NanoString_design-HUGO_Gene
Genes (52): NCAM1 OIP5 MCM2 ADH1B CDC20 CBX7 PBK VEGFD DAPK2 CENPF CLIC5 BIRC5 CD1E MKI67 KRT6A KRT5 AURKB NDC80 CHGA NR3C2 NKX2-1 PRC1 CACNA2D2 SYP CDKN3 PLA2G1B HSD17B6 KIF4A HPRT1 EXO1 NAPSA MRPL19 CLTC SF3A1 ADRB2 MELK MCM10 KRT40 TPX2 SFTA2 CDKL2 KRT16 HLF PSMC4 TGFBR3 TRIP13 CD1C SCTR TP63 CYP4B1 LY86 UBE2C

Column: IJC-148-238-s003.xlsx-Panther_EnrichmentTest_2class-Supplementary_Table_S2_Gene_ontology_analysis_through_PANTHER_of_SSP2_and_SSP3_models
Caption: analysis of SSP gene rules were investigated by gene set enrichment analysis (Supplementary Table **S2**)  Supplementary Table S2 Gene ontology analysis through PANTHER of SSP2 and SSP3 models  Click here for additional data file
Genes (36): PLA2G1B CD1E TRIP13 KIF4A HSD17B6 DAPK2 AURKB NDC80 PBK VEGFD UBE2C PRC1 CENPF LY86 BIRC5 MKI67 CDKN3 SCTR ADRB2 TPX2 MCM10 EXO1 CD1C HLF CBX7 CDC20 MELK TGFBR3 CACNA2D2 CYP4B1 OIP5 CLIC5 MCM2 CDKL2 ADH1B NR3C2

Column: IJC-148-238-s003.xlsx-Panther_EnrichmentTest_3class-Genes
Genes (256): CXCL10 FHL1 SELENBP1 STEAP1 LRRC15 RAP1GAP TOP2A PLAU CX3CR1 FAS TYROBP CCL8 ATAD2 ITGAM FANCI PLA2G4A CXCL9 BLM CD1C GJB1 ANG ADAMTS8 ATP2C2 KCNS3 HLF PTPN13 CBX7 TRIM68 SHMT2 EXOSC8 FAM107A SNRPF UBE2C LY86 PRKAB1 PLLP CDCA3 VCAM1 DGUOK RTN1 CENPF KIF14 PBK TRIM22 COL11A1 MALL FRY FOXA2 CD96 OIP5 C1QB VAV1 SSR2 CCNB1 MLPH TRIP13 KLHDC2 AURKA TNFAIP6 FASTKD5 SERPINE1 AXL PLAUR EXO1 CASP1 MMP1 CD1A PLXNA1 ODC1 CHEK1 SCUBE2 PIGR APEX1 MXRA5 KIF11 TSPAN8 WDR12 FYB1 PMP22 RGN MRPL48 CABYR UNC13B HOXD1 IDE ADH1B ASPM PTPN22 ADRB2 ESPL1 RHOBTB2 ZWINT UCK2 PLOD2 NUSAP1 TMEM158 CPA3 CLEC4A SLC15A3 DAPK2 ZNF34 TNFAIP8 MS4A2 NEK2 VCAN GGH RRM2 PAFAH1B3 TLR2 ADAM12 CD53 HMGB3 RAB40B LRRC36 RFK NID2 KIT EFNA1 CENPA CYFIP2 CHRDL1 DUSP4 TGFBR3 FBP1 CYP4B1 PDHB FSCN1 SULF1 ELAPOR1 PFN2 CCNA2 MTM1 GPD1L TGFBI LIPT1 KIF20A FEN1 COLEC12 ALOX5AP CAVIN2 FZD3 SPOCK1 CD302 GPR65 KIF4A PLA2G4C FBLN5 DAB2 FOLR1 HSD17B6 GPRC5C CDKN3 VSIG4 MCM10 NCKAP1L DARS2 FGA CILP CLIC5 PDPN CDK5RAP1 TTK H2AZ1 CENPN BTK VEGFC MAD2L1 MNDA BIRC5 PLA2G10 KIF2C OLFML2B CCN4 MKI67 PLA2G1B MCM5 CDKL2 SFTPD HCK CACNA2D2 F13A1 AURKB GPR87 CD83 RAC2 NDC80 CTSK NEDD4L ALDH3A2 LAPTM5 PBLD FAP TCF21 TNNC1 SLC22A3 MTHFD2 C4BPA PIGB NR3C2 TDO2 ADCY9 CD1E CCL11 GLIPR1 ANGPTL2 PRC1 GBP1 LOX SORBS2 FGL2 LETMD1 PGC CLDN7 TPX2 PCOLCE RECQL4 DNAJC12 COL8A2 SLC2A5 PTAFR SPINK1 RACGAP1 TFCP2L1 SLC31A2 SPINK5 PRPSAP2 RAD54B HABP2 COL5A2 SPAG5 SLAMF8 MELK VEGFD WIF1 MCM2 CEP55 SCTR MAOA TMEM53 CDKN2AIP CAPN3 GFPT2 AIM2 MRPL42 S100P ATP1B1 GZMB SPHK1 BUB1B GREM1 KIF15 FGL1 DOK2 POLE2 CDC20 CRYM
